Paper: PMC12489119
Gene lists read by software from the paper's tables and supplementary files (Rummagene). Names were converted to human gene symbols, whatever the organism studied; row order is not kept.

Column: 44318_2025_540_MOESM34_ESM.pdf-14-Unnamed_1
Genes (12): APC2, AXIN2, FZD3, LRP6, PRICKLE1, PYGO1, SOX9, TCF7L2, TLE2, TLE3, TLE4, WNT10B

Column: 44318_2025_540_MOESM34_ESM.pdf-14-Unnamed_2
Genes (8): DAAM1, DKK3, EP300, MYC, SMURF1, TCF4, WNT1, WNT11

Column: 44318_2025_540_MOESM34_ESM.pdf-14-Unnamed_3
Genes (5): BCKDHA, CREBBP, DVL2, RAC3, TERT
